Source: Rummagene, which extracts columns of genes from supplementary tables. Genes are given as human symbols even where the study used another organism, and not in the table's order.

Genes (19): RPS25, RPS23, RPS26, RPS28, RPS24, PSMD1, RPS5, RPS17, RPS27, RPS29, HTR1E, RPS16, RPS13, RPS21, RPS15, RPS19, FAU, RPS18, RPS20
Column: 44321_2026_490_MOESM3_ESM.xlsx-EV_Datasets_Index-Supplemental_Table

Genes (2453): VWDE, RNF145, SEMA3F, PARP8, FAM151B, LRG1, CTSS, ZMYND10, DDX39B, POU2F1, SPRYD7, TPM4, DHPS, PLPP2, MRFAP1, ZBTB34, ACTB, RBM14-RBM4, RTTN, PERCC1, COL7A1, NWD1, PCDHGA12, EIF3K, SEPHS2, TECPR1, TXNIP, ANKHD1, ENDOD1, PFKP, RNF213, SSR4, UBAP1L, TIMP2, MAP3K12, UGT8, SYNE1, SEMA5A, TRAF3IP2, DEFB132, USP34, LIPT1, URM1, TMEM256, UBALD2, PLD1, CMC2, CCDC78, NUDT16L1, PRH1, SPTBN5, ANK1, PLEKHB2, NOTCH3, ANKRD36, NRBP2, HS6ST2, UAP1, ABI2, PLA2G4B, LAMTOR4, ADGRA3, HSPG2, EGLN2, CITED2, S100P, PLPP4, PTPRS, R3HDM4, CFAP44, MMP13, CAMK2N2, NBPF20, PHLDA3, TMEM121B, OSBPL5, MVD, SULF1, DDX54, DNAH2, ABHD17C, ATG16L2, SERTAD4, EVC, YDJC, NXPE1, SLC38A6, AMIGO1, ADH1C, TIMM13, PNMA1, MDN1, PDPR, KIF3C, TLL1, SMOX, FSTL1, SHB, CDH3, ARHGEF26, PGM3, CHMP4A, SERP1, NBPF14, SYNE4, GRIK1, RPL36A, MAP3K14, CENPW, MAP1B, KMT2A, C1GALT1C1L, ATP8B3, BHLHA15, KRT75, SLC44A5, ARL17B, CCDC191, TMEM135, PDLIM5, MCRIP1, KDM3A, TAX1BP3, ASPHD1, ATP9B, NAALAD2, LMNA, SQSTM1, TNIK, TACC3, CCN3, MSRB3, CENATAC, ITGA2B, HIGD2A, MYRF, PCDHGA4, ELOVL2, TWF2, KCNN2, OGT, FAM89B, NAA20, ZNF483, COL5A2, VSTM2L, HSD17B14, LTBP3, GNG10, MME, CBR1, CPT1C, RNF41, SLC38A3, COQ8A, FFAR2, CYP1A1, SEC24D, UBA52, CDK6, MLLT11, MXRA7, IRX3, ABCG1, MIA3, ABCB9, TSPAN2, IGFBP5, C1S, MRPL46, CSTB, PLCH1, GUCY1A2, UCHL3, ATOX1, CYP46A1, SAMD13, ZNF629, HTR6, NFE2L3, JDP2, CAMK1D, FER1L6, PPFIBP2, POLR2F, HMGCS2, ARF1, TAS2R30, TANC2, MRPS33, PROS1, ARRDC4, ST6GAL1, STX5, PSMB5, CELSR2, AP2S1, SLCO5A1, S100A13, HLA-A, TRPT1, F12, KIF20A, WSB2, ACVR2B, AKAP13, PGR, ZNF593, C12orf57, LRIG3, DOC2A, MEAF6, BLTP1, GALNT10, ABCC8, TOP6BL, RPS6KB2, NABP1, SIAE, GALNT7, PRPH, BICD1, LGI2, OBSCN, LMO7, C16orf89, LGALS3BP, WWTR1, TMEM132A, HIBCH, GBP2, PYGO1, C5orf46, SLC2A12, NPC1, ZNF410, MGMT, C1orf210, NAGS, ZC3H12A, LRRC59, PAXBP1, NEIL1, NIPSNAP3A, COL5A1, ERBB2, GPS2, WDFY2, TNFRSF25, IFITM2, LRBA, H3C11, DOP1A, PRR29, NFKBID, BTD, TRAF5, HLA-B, HSD17B8, RSAD2, AGTRAP, PGGHG, PTGR1, DPY19L4, STX3, TBX6, RNF229, BBS10, BAZ2B, MBD5, RAET1G, COX8A, CSF1, CDH26, CPQ, UTY, ZNF431, CYB5R2, SLC51A, RPL21, PPP2R2C, KCNK5, CHD9, CTSF, FECH, CELSR1, C15orf61, DFFB, SMIM20, B3GNT4, HCN2, CCL5, GABRA2, PNISR, CGN, IDH1, TMEM62, CLHC1, SEC61A1, ARHGEF17, RGS17, TMEM63A, TIMM17A, TAOK3, SERTAD1, TMOD4, HSPA5, STX12, TMEM138, ARHGDIG, TTLL6, CHCHD1, SLC43A1, SLC39A3, TMEM258, ODC1, FBLIM1, SMIM14, CCNB3, PAM, SYT17, IDH2, NUCB2, ROBO3, SH3YL1, NCBP2AS2, COASY, EFNA5, PYM1, SNX15, ARHGAP31, GRIN2C, HES1, NIBAN1, TST, IRS1, PREB, CHP1, CLSTN3, GPT2, C16orf96, CDR2, EFNB2, METTL1, SPDEF, NDUFS8, VAMP8, RSKR, COPRS, CTSK, RNF10, COBLL1, P4HB, UGT2B15, BRCA2, ADCY1, BCORL1, FLNB, MPDZ, RRAS, SLC16A3, MMADHC, NDUFC1, PSMA3, CRYBG3, RTN4RL1, SH3PXD2A, FUOM, BCL6, COPB1, PYROXD2, ATOSB, VWA7, CEP55, BOC, DNAH7, GATA4, OR51E1, SIDT1, RPLP0, MSH5, VAMP1, AURKA, SLC6A6, ARHGAP27, PPP1R7, PACSIN2, PLK1, THBS4, IFI35, SANBR, RNF207, PRR16, DNAH8, MAST1, SPAG8, EPN3, BCAR3, COLGALT2, PRUNE2, UBC, H2BC14, PFN1, BDKRB2, PCOLCE, IGSF5, TAS2R19, NAT9, PCDHGA5, ZNF738, AP5Z1, NFKBIB, IQCN, MAPK8IP3, ARHGAP28, CDT1, GPC3, RAG1, CRELD1, LAMC3, PCDHGA2, TES, PTTG1, ZNF524, MATR3, HTR2C, LAPTM4B, MZT1, PGM2L1, SLFNL1, UBE2S, RPL4, KANTR, VWF, RABL2A, FARP1, NDRG1, REEP1, SPCS3, HEXIM2, BRI3, HDAC10, PCDHGA8, SLC13A3, GSN, MGAT5, CLEC2D, DGKB, MBNL2, TSPOAP1, SYNGR1, CYSTM1, RAPGEF4, VWA2, ENO2, SEC13, SLC4A9, NAPA, PAG1, GPC1, HSD17B10, SMIM10L2A, AZGP1, TMPRSS11E, MST1, ILDR2, PSMD13, CENPN, MCC, H1-6, SUSD4, PC, SMCO3, GTPBP6, ZNF514, VIM, PCDHB11, GGPS1, EGLN3, MDK, PNPO, UGDH, RFX6, MRPL41, SLC1A5, HEPACAM, FCGRT, RBM24, SLC25A5, FAHD1, TRAPPC6A, ZNF292, MVK, FRMD3, TJP2, MUS81, PDIA2, CCNB1, CTSC, PEG10, PFDN5, PBX1, PDXDC1, CLIC4, PLCL2, SRF, MRPL38, UGT2B11, JOSD2, FUT9, C6orf52, MYH9, PIPOX, MAGEA4, DEPP1, SESN3, CDC42EP1, LAMC1, PCDHB3, HLA-DMA, CSMD1, RUNDC3B, BTG1, HEXIM1, GLDC, ACAD11, KCNU1, ZDHHC17, GPR158, PNMA3, SLC16A2, FRMPD2, RRP12, EEF2KMT, TMEM210, STUM, IL17RB, CRISP3, DSC1, ANKRD31, MID1IP1, HID1, WLS, IMPA2, MRPS35, EMID1, FKBP9, KCND3, MARCHF1, CHD6, RNF223, GUCY1A1, MANBA, CCDC14, RNF152, PLCXD1, TMEM229B, MIEN1, RNF122, VAMP7, CTNNA3, KIF12, NIPSNAP3B, QTMAN, FBLN7, MPP2, RB1CC1, DSEL, PCDHB7, TNFRSF18, UNC13A, RPP21, CYP4F11, UBE2J1, DUSP1, DLL1, PELO, GADD45A, NOC4L, TFPT, KRT14, PRPF3, ULBP3, TMEM129, PTGER3, ADAM20, ITPR1, RUNX2, RPSA, EFHC1, PRR15L, TSPAN8, SCD, FOSB, TFB2M, SYTL5, PGAP1, SIAH2, XNDC1N, ITGB6, DENND2B, NUPR1, ABTB1, C1QTNF3, NAIP, TRABD2B, MIIP, GPRIN1, DDX47, ADAT2, OR5B2, TAS2R31, DNAJC3, ISM2, FBXW5, PLOD1, PGP, BAG3, GPR156, NAB1, ZBTB10, PDIA6, IRF9, FAM229A, ALDH4A1, EML5, IZUMO4, PKP3, CNKSR3, L3MBTL3, IRS2, NHERF2, SCRN1, SLC40A1, UBA7, ATP5MK, MYOF, P2RX7, CHMP4C, MED12L, CACHD1, SGO2, SNX8, MYL12B, TMEM131L, CD83, ZFAND2A, RASAL1, CNGB3, PAQR8, F2R, DPP3, ENPP5, LAD1, FOXC1, CLEC11A, RPP25L, AGO4, UBR4, ZNF581, RAB39B, SMARCC2, LZTS3, GOLGA8B, GBE1, PITPNA, KLK3, CDK2AP2, PPP1R15A, THAP11, MAML3, MCAT, KCNJ2, NAV1, MXD1, MS4A8, PROSER2, SESN1, ZBTB3, ELOVL5, OAS2, TFPI, MMAB, PSMA2, SELENOW, NBEA, DGAT2, TCIM, HSBP1, SARNP, MBOAT2, ARHGAP9, SLC12A2, MLST8, GPM6B, SNAPC2, MBOAT1, RUMY2, KATNAL2, ROMO1, PLEKHO1, RSRP1, EHD4, PMVK, MAN1A1, PCDHB10, PLIN4, SEMA3C, OSBPL6, STOX1, LCN12, SEMA6C, NFATC4, RIGI, LYSET, GNPNAT1, CPT1B, KCNJ9, DSP, RFX7, ATMIN, C3orf52, PAK1, IL36G, FNDC4, STUB1, BCL2L14, ATP10A, ENPP4, COMT, SPATC1L, CNP, SLC16A10, LRP1, CTNNBIP1, CNBD1, EIF4EBP1, CERK, TRPM2, THRSP, SLC46A1, ATF4, VSTM2A, BCHE, NTN4, DAGLB, QRICH2, ELFN2, DUSP3, PTRH1, MOCOS, TMEM125, PDZK1IP1, ADM, PLA2G4D, SF3B5, SNRPA, CD163L1, OSTC, SBF1, KIAA1549, ACSL5, ADAMTS20, CLMN, COL9A2, RPS29, ACOT1, PTBP2, RHOBTB3, CCNL1, TMEM116, PCK2, KALRN, CEACAM6, CAPN15, CEMP1, PAQR5, GARIN5A, TGM2, ZNF446, DOCK11, RPLP1, SEC31B, ARFIP1, ALS2CL, LAT2, LEF1, ASB9, ZNF165, UNC80, PKNOX2, TWSG1, PTK7, EPHX4, TWIST1, PILRB, FGFBP3, ARMC5, STARD10, STXBP5L, ENTREP2, RAB3IL1, MCFD2, SNU13, PNKD, FAM13A, CPLX1, KLK2, SPTAN1, DUSP2, AAMP, PLA2G4F, IL4R, NDUFA11, PCDHB16, CBLN2, ESYT3, ACSL6, CCDC88B, SWI5, JAK2, BTG2, NDUFV2, TAF9, SERINC2, PRKCH, APP, GMPPA, CD302, SCOC, BAIAP2, PYCR3, BMP1, MRPS12, POU5F1B, TUBA1C, CASP10, ME1, STAC3, TMEM38B, GLIPR2, PLCXD3, SLC3A2, ZFHX4, ALDH6A1, ACKR3, FAXC, COL6A2, ID1, LAMTOR5, CFAP69, GNMT, EPHB4, VPS13C, DNAH10, ITGB2, SYT1, TRIM11, PCNX1, ERV3-1, ITGA2, CAPN2, LENG8, PPFIA4, CACNB2, OLFM2, AGAP9, TMEM267, COX14, BICDL1, MYL9, RASA3, SDSL, NAALADL2, HS1BP3, AMTN, TNFRSF19, OBSL1, ETNK2, RNF43, RCN3, LRP11, FBXO6, PSPH, MAP1A, SHROOM1, DYNC1H1, WDR81, NRN1, IL32, BANF1, REPS2, PIMREG, PEX10, ALOX5, SEC61B, SLC37A3, DYNLRB1, DDIT3, CRYBG1, ARHGAP8, RHBG, RIPK4, UGT2B17, TRIM26, SRSF8, GRK2, RIC3, ISG20, SLC30A10, SPTB, IMP3, TNFRSF10C, PCED1B, PPIB, KANK1, HLA-G, TMEM144, NOVA1, CORO1B, TMPRSS2, FHDC1, NRXN2, TMEM266, KCNJ3, SAPCD2, GTF3C6, TRABD, CHRD, APOL3, THUMPD2, GATD3, GGT6, JAK1, LPIN1, GRAMD1C, EVL, WNT2B, TNC, SLC9A5, ST3GAL3, IL27RA, ZNF462, GCNT1, PIK3R2, UFM1, ATP6V0E2, GPNMB, DDIT4, PSMD5, MPV17L2, HS6ST3, TTC21A, UNKL, CHKB, S1PR3, FAM227A, MYDGF, EGFL8, MMP12, THAP2, PARD3, ADRB2, ARL4C, LACTB, TVP23C, PITPNM3, PRSS1, WNK3, DCXR, SNAI2, PDLIM3, KIRREL1, PRKAA2, H3C1, SMOC2, FAT1, A2ML1, WARS1, SHC2, RPS27, PACRG, STON2, RUFY4, NQO1, BBLN, DUSP10, SSBP2, TXNDC17, UBR5, GLYATL2, PLA2G2F, KCTD5, C5orf15, ASIC1, NLGN4Y, GSR, TOM1L2, RABAC1, INPP5K, GPC4, PCDHGA3, IMP4, NEB, ST8SIA4, TMEM59, KLF15, SLIT1, SLC25A27, ATP8A2, LTF, CTH, TMEM163, PCDHGA1, PXDN, GALE, C1R, DEF6, PDE2A, ZNF827, ACAD10, KRTCAP2, VAV3, LONP1, EDN1, SZT2, CCDC69, VANGL2, DDX60L, TRAPPC1, ATP10D, MAPK10, GSDMB, HACD3, OVOL1, EFNB3, MICAL3, RUSC1, SCYL1, AHNAK2, IDUA, OR51E2, CPE, SBNO2, TYRP1, PCDHGB3, GJC1, PARD3B, NDUFB2, SPART, ABCA12, COL18A1, AMOTL2, ZNF608, MMP10, SOCS2, FYB2, COL4A4, COL12A1, SAMD12, ARK2C, ATP6V0D1, CAPRIN2, UGT2B10, MMP16, OPRK1, TMEM234, BCAT2, GALK2, GPHRB, RLF, CFAP70, SCAMP3, GAS2, CATSPERB, SELENOS, PCDHGB6, U2AF1, LARGE2, GOLPH3L, CCDC28B, DUS3L, RALGDS, SLC35F6, LRRC7, RASSF7, ZC3HAV1, YIF1B, CDON, MAP2, PRR11, SACK1D, CIB2, MARCHF2, LRRC8C, LRRC3, TXNL4B, TTC6, BDH2, CYB561, SRPRB, SYNC, KCTD15, PCSK4, CASP3, TPBG, MAK, MNMIP1, POLG2, PDIA4, PIK3IP1, P4HA1, CAP2, NLGN2, DYNLL2, LRRC8D, SLC25A25, RIMS3, PSTPIP2, CRYL1, CLK1, GSTA2, CHCHD5, TXNRD1, CATSPERG, CECR2, RAB32, TMC4, TFF1, ACBD7, GABBR1, SNRPA1, SCART1, GSTA1, F5, RPS9, NOP2, PUSL1, TNFAIP8, AP1B1, ERAP2, GRB7, TUBB2A, LOX, LRRC31, SEMA3B, ABCA1, GTF3C1, TRIO, CTTNBP2NL, SHCBP1, CSAD, SP6, JMJD7-PLA2G4B, PWWP2B, ANAPC13, OFD1, ARHGEF10, HGH1, FBXL7, HERC5, PLCB4, EIF4EBP3, ZSWIM6, EBF3, TJP3, FOLH1, STXBP6, BCAM, MALT1, MYO7A, GJB1, KCNIP3, SHF, KMT2C, CERS4, USP12, IKZF3, ADAM7, FBXO2, ADAM11, PLAC1, SLC25A2, ELOVL7, DUOXA1, ALPK3, EGFR, ANKRD36B, MYL6, CNTN3, SHC1, HDHD5, AKR1C1, CLTA, ROR2, SMIM3, TRABD2A, RGS11, CHRM3, LRIG2, CCDC85A, CA12, TET2, PCDHB12, TM4SF1, YJEFN3, LPCAT4, C1orf21, PYCR1, FAM219A, ALOX15, SERPINB5, LAGE3, ATP2B4, CREB3L4, PTPA, NOTCH2NLC, KDM5A, VGF, SLC7A11, TMED9, TCTA, HERPUD1, JUND, P4HA2, PRSS22, TRANK1, ANAPC11, GSDMD, GMPR, RASSF3, TSPAN6, ICAM3, GLUD1, ARFGAP3, BET1L, AFAP1L2, PRAC2, LRP6, MAPK11, MYL12A, TIMM17B, SLC9A7, WIPI1, MYO9A, PNMA2, FHL2, ATP6V0B, FAM43A, SLC1A1, NCKAP5L, SREBF2, SYNGR3, PDE9A, CNBD2, SAT1, SEMA4D, S100A11, SLC25A23, ANKS1B, ABCC4, CHRNA3, CACNA1D, CHMP1A, EIF3H, UBE2E2, CNN2, CREBZF, PLOD2, AP1S1, DZIP1L, KCNIP2, G6PD, IGF1R, SSNA1, HLF, KDELR2, MRPS2, ABHD11, DPP4, PLA1A, PTPN14, SNAPC4, MFHAS1, IL1R1, MAGI3, PTPRK, NINL, USP54, ATG13, LCP1, NALF2, APOL1, TMTC1, TSHZ3, PRKG2, SARM1, AGT, NOXRED1, TMEM79, MATN2, GUCD1, SLC5A6, ANKRD44, WWC2, MET, ACOT2, FAU, MISP, PCBD1, PEBP4, SEC23B, CRYGS, PLA2G2A, PJVK, ARHGEF3, B4GALNT1, COX7B2, ATP8A1, USP51, NPHP3, FAM174B, TUT4, NOMO1, ECHDC2, SLC22A23, MAPK8IP2, HFM1, ATF5, STS, ROBO1, SLC12A4, PLB1, IL1RN, TLNRD1, USP49, FMC1, FXYD5, ADGRG6, SDC4, ANKH, DET1, UQCRFS1, CCDC167, MERTK, ENDOG, IFT57, STON1, C1QL4, SUN2, RLN1, SERPINH1, HSF1, MAZ, UBE2V1, ACSL1, ZFPL1, EXOSC5, RAB1A, MACF1, UNC5B, ITM2C, COL16A1, ACTG1, LTN1, IL1RAPL1, APEX1, KRT10, GNB2, HPS1, EDN2, HRAS, SERPINA1, TUBA3D, SGK1, WDR77, TRADD, HYAL3, SNX22, DNAH5, GALNT3, MLX, ESRRA, TMEM45B, MED17, WNT3, MAFG, CDKN3, CDK14, IFIT2, ZNF613, CDRT4, CLTB, SARS1, SPA17, C1orf116, ACTG2, TGFBR3, ADAMTS3, POLR2G, DRAM1, MTBP, EPHB2, AURKAIP1, GALNT14, AEBP1, UQCC4, NEDD8, CPEB4, EIF4A1, REG4, CCNB1IP1, MDGA1, MRPL58, PLEKHG5, LRRK1, TARS3, NEDD4L, TMEM140, CEBPD, TAS2R20, FDPS, C2orf76, HRC, NFKBIZ, LIF, PCDH11Y, LDLR, AQP3, SS18L2, MYLK, BRSK1, POC1A, SPTLC3, HAGHL, KDM6A, GPR21, DYRK3, IDI1, TMEM67, EPB41L3, CCDC124, ZNF48, CAPN5, UBE3B, LENG9, ST6GALNAC1, ANXA5, SLC39A8, GPR63, POTEI, FKBP5, ITPRIPL2, B4GALNT3, FLYWCH1, SALL2, SNAI1, PLLP, GDNF, SDF2L1, HS3ST1, PSEN2, GBP1, KRT20, MTHFD2, AUTS2, MEX3A, TBX15, SCD5, NLRC5, POMP, FAM161B, RPLP2, PPP1R9A, SLC5A1, LAMB1, NF1, PKHD1L1, FSD1L, FMNL3, SLC24A3, RORA, KLHL13, GLG1, MESP1, HECTD2, RANGRF, PASK, WNT10A, EEF1D, MAP2K6, DAB1, GLYATL1, ZNF598, NBAS, CADM1, SPATA1, TNFSF15, SKA1, RTEL1, GAB1, LYST, H2AJ, IYD, TRIM5, CHAC1, RNF217, SEZ6L2, PDAP1, ZNF326, LYRM2, FGD1, TMPRSS6, ECE1, ADAMTSL4, RRP36, SEC61G, DBI, OCLN, MFGE8, CCDC9B, KLB, MON1B, GPLD1, PSMD8, PIGR, ACAA2, MRPL10, CNNM1, RRAGA, TNS2, ENPP1, PPDPF, CPNE7, SSR3, IL18R1, ANKRD34B, LOC124900192, SUSD2, NLGN1, SLC30A3, FTH1, CYP51A1, MPHOSPH6, GLMP, ST6GALNAC5, TTC14, CSTA, SLC26A1, FBN1, JPT2, SMCO4, MYO1B, GADD45B, TRMT61A, NUDT17, COLEC12, POLE4, NUBP1, DHRS2, DENND3, MAPK6, FBXL2, DDB2, ATP6V1D, CARF, ARSG, L3MBTL1, C12orf75, TNFRSF10D, EPDR1, NOCT, RPS27A, TP53INP2, PGAM5, MAGEA1, RPS12, UACA, ADAM2, PDZD2, CENPA, DLGAP5, LIMCH1, LEO1, INPP5B, ZBED6, NDUFB10, POLR2J3, IGSF9, RPS16, RNF114, PROCR, ANO9, GOT2, PHLDB1, AP3B2, TCF7L2, CLSTN1, TACSTD2, FBLN2, HPGD, CRELD2, RBCK1, FICD, KNG1, FHIT, PDE4D, ANTXR1, TMEM250, EPHA5, DOCK4, TSPAN7, PTPRT, CPNE4, NHLRC3, SLC25A33, ZNF697, P2RX2, CLK4, RPS19BP1, ANGPT2, MRPL14, SPDYA, PLA2G5, NKTR, BAMBI, ITGB4, SCAPER, MRPL34, TRPC1, ADGRV1, CFAP99, ARHGAP29, STARD9, GASK1B, MLXIPL, CYP2J2, HLA-DPA1, PRKN, GARNL3, MATCAP1, NNMT, SLC4A4, BRWD3, COMMD8, SMDT1, JUNB, ECI1, H2BC26, EBF4, SYNJ2, ABHD4, TGFBR3L, ATP5F1E, CEACAM5, MRPS15, CRIM1, MECOM, SLC2A10, MR1, ITGA1, RASD1, GSTM3, DNAJB9, GPR155, AGR2, PLEKHG4, MAJIN, SMARCE1, DNAJC18, GNPTAB, RNLS, CDHR3, DPH2, SPG7, ZSCAN23, FOS, CP, PRKD1, ARMCX4, TNS4, NRP1, CARS1, MPST, EXPH5, TSR3, FRK, FAM177B, RDH16, ZDHHC15, GLIPR1, RDH12, GIT1, SLC16A7, GRPEL2, DHCR24, DDR1, EBLN2, CNTNAP2, RAPGEF5, FCHSD2, LRRN1, CFL1, FUT8, C1QTNF6, OSR2, DEGS2, MRNIP, DOHH, MYH15, STYXL1, IVD, SPATA2, NANS, P3H2, CIB1, LTBP2, EFCAB13, INPP4B, TOX3, INKA2, SLC25A39, DNAL4, CHST12, FAM111B, TSC22D3, EOLA1, FDFT1, TMTC3, PCDHGB2, MIGA1, ASNS, TEF, ADM2, GVQW3, AMOT, PRTG, PDE6B, HAGH, ATM, ZYG11A, AADAT, DDC, AMIGO2, ABHD1, ADAMTS1, EMC1, SORL1, SLC39A7, FAM110C, CCNG2, TLE6, SIX5, EZR, BTN2A2, TAS2R3, CEP290, BHLHE40, LSM10, FXR2, DNASE2B, SLPI, PKN1, ARF4, ANKRD2, SDHAF1, SEMA3G, ABCB5, TBC1D32, PNKP, DHX58, ARHGEF25, LAMB2, GPR26, NFKBIE, ENTPD7, EFEMP2, NACA, FTSJ1, MCCC2, TENM2, ADI1, NCAM2, PPP1CA, PCDHGA6, IQUB, ECSIT, COMMD5, THOP1, ACSM1, CENPX, IFI27L2, PCDH11X, KCP, IQGAP1, SHMT2, CAVIN1, GRB10, PALM, SURF4, ZYX, PFDN2, TTC28, MDH2, PSAT1, METRN, CKMT1A, PLEKHH2, ZDHHC14, IFI44L, TPM2, DSC3, SULF2, CA11, VARS2, EGF, RETREG1, KLF7, IMPDH2, REL, PNO1, TLL2, SDR9C7, N4BP2L1, PCYOX1L, OSBP, LTBP4, SLC25A42, TNNT1, ADRA2A, CDK5R1, CDK18, SLC7A5, CRACR2A, ARHGEF16, BCAT1, CHST10, KIF14, SLITRK3, HYPK, CNDP2, LMNTD2, PCDHGB4, CLU, ELAPOR1, CNTD1, CPEB2, PET117, CCDC85B, GOLGA8A, MCTP1, OSGIN1, SPINK8, RPS28, INSIG1, TMEM232, DAAM2, POU5F2, GTSE1, NBPF10, LAMA5, MAP2K1, OSBPL7, IKZF2, DNAH6, SLC45A3, CCDC22, HEBP2, BARD1, GGT7, LAMTOR1, PTPRH, HGD, ATP5MC2, IQGAP3, CCDC17, JCAD, SARAF, SMARCD2, BLVRB, ASRGL1, PEG3, NPY1R, AEN, PKP1, RPL28, ARHGAP32, PIM1, LASP1NB, CACNA1H, MDH1B, CDC6, CYP3A5, STARD4, TPM1, MICALL1, TMEM59L, TAFA2, RIMKLB, KHDC4, ACP3, DHCR7, NELL2, SPATS2L, PRAG1, LRP3, SUMO4, FN1, NDUFAF3, PMAIP1, CES3, ZNHIT2, IMPDH1, SIRT6, MAD2L1BP, ITPR3, TBCE, PSMB6, STYXL2, EIF1AY, FRY, TRPS1, GPR137C, ALCAM, CKMT1B, TMPRSS13, COL8A2, STMN3, MRPS18A, ATP8B1, NADK, RASSF2, DDX49, ZNF704, SEC11C, RPL8, ANTXR2, CCDC83, WDR1, CLGN, CCDC149, RPL10L, MSS51, SLC38A9, GOT1, CHCHD2, DGKA, KCNQ1, ENOPH1, IER2, ACSF2, SACS, RGS22, IL1RAP, KRABD2, AARSD1, CDCA2, PDCD6, SFI1, CDYL2, AZIN2, APH1B, SAPCD1, IRAK2, GDPD5, ATP2B1, EIF3I, DTX4, MAN2C1, HOMER2, PARP1, SEMA6A, HPS6, ARSK, ADORA2B, VIPR2, CCNYL1, HECTD4, TLR5, MCF2L, ANKRD36C, UNC13C, SI, EAF2, PGC, MANF, PHGDH, MPC2, LDHB, PARP14, EDC3, ALMS1, MTHFD2L, TUBG2, CIAO2B, TRPM8, NRG3, EMILIN3, STK39, DTX3, ANKRD62, SYNE2, RICTOR, MAPK15, FBXL22, FOXM1, KASH5, DSE, CD274, AIDA, PPARD, JTB, PROX1, MRPS7, MAN1C1, TNIP2, KATNB1, ZIC5, TRMT112, SEPHS1, PABPN1, BIRC6, CHPF, NANOS1, WDR18, EML2, CCDC141, SGCB, SECTM1, SND1, PPM1E, COL6A1, P2RY2, YARS1, LUC7L, EIF5A, ATP5MC1, RPUSD4, RANBP3L, PEX39, DIAPH2, PRKAB1, FLNA, DEGS1, BCL11B, FAR2, SPACA6, COL3A1, DNAH1, C19orf53, ARHGAP20, WDFY3, LRMDA, ARG2, SRCAP, LGALS8, PXMP2, MMEL1, SLC44A4, PCDHB5, BBC3, ANO7, COA4, LSS, CACNA2D2, SLC30A4, ZG16B, RNPEPL1, RPS6KA2, PWWP3A, ZGRF1, PCDHB14, KDM4D, QRFP, GARS1, TSPAN31, ATP7B, SUSD6, TMEM208, SOX9, STEAP2, MARCHF6, LDHD, ACSM3, ELL2, NAV3, POLR2L, LTBP1, PRKCA, C1orf122, PEBP1, DBP, VPS13B, SERPINB6, MED8, PALLD, VLDLR, ISG15, APRT, ATG9B, RNF187, IPPK, SCNN1B, TMTC2, MFSD8, IL17RD, CEBPA, CFHR3, THAP4, GSAP, CCDC180, PCDHGA7, GPC2, SIPA1L2, CCNJL, GMPPB, ZNF358, PMEPA1, SLC30A1, MRPS26, ELF5, CATSPER2, TMEM47, ISOC2, BAK1, EIF1, KLK15, GGCT, GCAT, NMT1, PCYT2, CDH24, IFRD2, DNAAF9, CA9, CPLANE1, ANKRD16, CCDC159, RAI2, USP11, SLC6A20, LRP4, TUFT1, BDP1, DIABLO, PDRG1, ALKBH6, YRDC, FLYWCH2, GPRC5B, BLOC1S4, ADAM22, SORD, PCDHGA9, CCNL2, GLIS2, H2AZ1, LRRC4C, CYP2C9, PARM1, COL27A1, HFE, DPY19L1, SAR1B, INTS5, TAFA4, ERVMER34-1, WWC1, UBE2C, TAPBPL, ZCCHC18, OAZ3, DAPK3, CCDC142, COXFA4L2, PCDHGA11, PLPP5, BSCL2, MANEA, COX7A2L, POLM, RPS21, BIRC5, ZMAT1, RCC1L, TAS2R4, CFAP251, EXOSC6, RERE, SLC1A4, PLA2G6, LFNG, HSPA4L, R3HCC1, MACROD1, HSPE1, MYH10, TTC34, AHNAK, NUDT22, LIG1, CDHR1, STRADA, STK40, RAB30, PIR, CDC20, ATXN7L1, PTPRB, CHRNA2, TTN, RAPGEF6, CRISPLD1, CEBPB, ALG10B, NIBAN2, HMOX1, COLQ, LPIN3, CKS2, CHRDL1, GLRX2, GPR161, GCLM, FZD8, SERF2, ZNF519, SLC9B1, PRAME, NETO1, WNT5A, LRP2BP, NEURL1B, NEO1, CEBPG, MYO1C, GLI3, IL11RA, SLC16A6, STOX2, IFIH1, NKX3-1, FMNL1, RAC3, BORCS6, STAC, TUSC2, ANK3, CAPN3, CELF4, ARHGEF40, SVIL, TPD52, NOS3, NSMAF, ETV1, HSPB1, TFF3, SLC5A3, EEF1AKMT4, ZBTB20, OSMR, DIPK2B, CHRNA5, NOTCH2, COPE, PRSS27, COPG1, SLC25A38, PRR3, RFX3, EDEM2, LUZP2, PCDHGB1, SPICE1, ACY1, RPS17, COPZ1, GNG4, SLC44A1, INHBB, CD4, UQCRQ, C2orf92, SMIM29, WDR27, CDK5RAP3, CERCAM, IRAK1, UPK3A, CCNB2, SP140L, SURF2, CLN3, UCK1, ITGA3, RHOD, ITPKC, ANTKMT, FADS2, ALDH1A3, DNM1, COQ10B, P2RX4, DUSP4, ID3, SRCIN1, ZNF334, ST3GAL5, CYB561D2, QSOX1, EHD1, HIGD1A, DOCK3, IGSF3, SAP30, SYT4, TSPAN3, SLC7A2, UGGT2, BET1, INSIG2, AHCY, SIX1, CLUL1, CHD1L, TRPM4, BACE2, PCDHB15, WBP2, MYBPC1, TALDO1, ABAT, FBXL15, PFKFB2, SEMA4C, ACTR3, RNPC3, SEMA4G, HOXB13, SLC12A6, IL6ST, SDC2, VPS13A, TRIB3, PRSS53, ESPN, ZC3H6, F3, FADS1, SRGAP3, VEGFB, TEAD2, OAT, TADA3, CES4A, LYPLAL1, CACNA1G, GNB4, SIRT2, BBS1, TAF13, SESN2, MUTYH, PCDHB13, CIPC, CSGALNACT1, TIMM44, YBX2, OPRL1, NME5, FBXO46, APCDD1, MACROD2, STC2, PQBP1, MMP7, PLP2, BMF, CALD1, FJX1, PARD6A, SIX4, POLR2E, SRM, GPA33, TFEB, TARS1, KIAA0930, ZNF711, PROM2, MTHFD1L, MAF, SLC5A2, ACTA2, ZDHHC12, RNH1, SYTL2, HERC1, ADCY7, PCDHGB5, LIFR, NBEAL1, ATG101, DNAJC10, PIK3R1, DDX3Y, MARS1, MID1, DPY30, BNIPL, GLRX5, GDF15, RRS1, KPNA5, MTMR9, KLF4, AP1S3, RNF31, ADCK2, PIERCE2, P3H3, HSD11B2, TPRN, SGMS1, GPX1, SLC41A2, DAPK2, LNPEP, EIF2S2, SMYD2, MYB, RPS19, SNX11, MAST4, TCF4, PRRT3, LRRTM3, SERPINB8, GET3, DBNDD1, NARS1, NCBP2L, SPTBN1, GPER1, SLC25A22, RBM26, EME2, NFATC2, DEPDC1, ZNF284, HSPB8, TTLL3
Column: 44321_2026_490_MOESM3_ESM.xlsx-Dataset_EV3-ensg

Paper: PMC13658804 (part 1 of 4)
